Paper: PMC10747414
Gene lists read by software from the paper's tables and supplementary files (Rummagene). Names were converted to human gene symbols, whatever the organism studied; row order is not kept.

Column: JCMM-27-4034-s001.xlsx-Sheet1-Gene_name
Caption: widely recognized Cu metabolism‐associated genes were collated from the published list shown in Table **S1**  Table S1  Click here for additional data file
Genes (52): AOC3, ATOX1, ATP7A, ATP7B, CCS, CD274, CDKN2A, COA6, COX11, COX17, CP, DBH, DLAT, DLD, FDX1, GLS, LIAS, LIPT1, LOXL2, MAP2K1, MAP2K2, MT1E, MT1F, MT1G, MT1H, MT1M, MT1X, MT2A, MTF1, PDE3B, PDHA1, PDHB, PDK1, SCO1, SCO2, SLC25A3, SLC31A1, SLC31A2, SOD1, STEAP1, STEAP1B, STEAP2, STEAP3, STEAP4, TYR, UBE2D1, UBE2D2, UBE2D3, UBE2D4, ULK1, ULK2, VEGFA
